Paper: PMC12115751
Gene lists read by software from the paper's tables and supplementary files (Rummagene). Names were converted to human gene symbols, whatever the organism studied; row order is not kept.

Column: toxics-13-00369.nxml-Table_1-Primer
Genes (6): ACSL4 BMAL1 CLOCK GAPDH GPX4 TFRC

Column: toxics-13-00369.nxml-Table_2-Primer
Genes (5): ACSL4 CLOCK GAPDH GPX4 TFRC
